Paper: PMC7006390
Source: Rummagene, which extracts columns of genes from supplementary tables. Genes are given as human symbols even where the study used another organism, and not in the table's order.

Column: 12859_2020_3371_MOESM1_ESM.docx-0-Gene
Caption: After data preparation, 5 out of **1**  Additional file 1. Summary of the tabular result obtained by PANEV using the data from Qui et al. (2014) study and considering three levels of interactions ‘Type I diabetes mellitus’, ‘Insulin resistance’, and ‘AGE-RAGE signaling pathway in diabetic complications’ as 1 L pathways
Genes (10): IL10, ITPR3, BCAR1, CDK2, MADCAM1, PTPN11, HMGB1, BAK1, SMAD7, BCL2A1
